Paper: PMC9695551
Source: Rummagene, which extracts columns of genes from supplementary tables. Genes are given as human symbols even where the study used another organism, and not in the table's order.

Column: nutrients-14-04901.pdf-0-Unnamed_0
Genes (5): CXCL10, GAPDH, IFIT1, IFIT3, TCEAL1
